Paper: PMC4868023
Gene lists read by software from the paper's tables and supplementary files (Rummagene). Names were converted to human gene symbols, whatever the organism studied; row order is not kept.

Column: 13023_2016_Article_439.nxml--Unnamed_0
Caption: of proximal-regulatory effects [38]. We tested 14 genes around each balanced translocation breakpoint (Table **2**)  Expression of genes near the chromosome 14 and 18 breakpointsGeneMBD2SNORA37POLISTARD6C18orf54DYNAPRAB27BCCDC68TCF4LOC100505474TXNL1WDR7BOD1PChromosome 14TEX21PMTHFD1AKAP5ZBTB25ZBTB1HSPA2PPP1R36PLEKHG3SPTBCHURC1,CHURC1-FNTB,FNTBGPX2LOC100506321MAXMIR4706RAB15
Genes (22): AKAP5, BOD1L2, C18orf54, CCDC68, DYNAP, GPX2, HSPA2, MAX, MBD2, MTHFD1, PLEKHG3, POLI, PPP1R36, RAB15, RAB27B, SPTB, STARD6, TCF4, TXNL1, WDR7, ZBTB1, ZBTB25
